Paper: PMC9936632
Source: Rummagene, which extracts columns of genes from supplementary tables. Genes are given as human symbols even where the study used another organism, and not in the table's order.

Column: 40164_2023_380_MOESM1_ESM.docx-1-LeftGene
Caption: 55-year-old woman who harbored a novel TPR-PDGFRB in-frame fusion gene which consists of exons **1**  Additional file 1: Table S1. Clinical information of the one Ph-like ALL patient at different disease stages. Table S2. The fusion gene list of one Ph-like ALL patient at different disease stages. Table S3. Summary of therapeutic regimens for the Ph-like ALL patient. Figure. S1 The clinical diagnosis of one Ph-like ALL patient. (A) Diagram of the whole treatment process of the Ph-like ALL patient. NR: not remission; PR: partial remission; CR: complete molecular remission; MRD: minimal residual disease. (B) Karyotype analysis showed the normal karyotype at diagnosis for the Ph-like ALL patient. (C) Wright stain of bone marrow aspirate smear from four specimens showed the blast cells clearly. (D) Flow cytometry analysis of immunophenotypic markers for Ph-like ALL patient at diagnosis and three relapse timepoints. Figure. S2 Evaluation of Ph-like expression signature and molecular marker potential for patient with novel TPR-PDGFRB fusion gene. (A) Correlation analysis between the TPR-PDGFRB positive Ph-like patient and different subtypes from TARGET-ALL-P2 cohort. Correlation coefficient was calculated between the TPR-PDGFRB positive Ph-like patient and each of the patients in different subtypes using person method based on the expression level of all overlapped genes. (B) Hierarchical clustering analysis between the Case 13 and other B-ALL patients for three cohorts using the genes defined previously. The red and bold line in each dendrogram for three datasets highlights the location of Case 13. (C) Sanger sequencing of the RT-PCR product validated the TPR-PDGFRB fusion junction. (D) The percentage of blasts evaluated by morphology and immuno-phenotyping at thirteen time points. (E) Amplification plot of qRT-PCR for TPR-PDGFRB fusion transcript and controls. qRT-PCR analysis on the standard reference sample with serial 10-fold gradient dilutions of TPR-PDGFRB fusion transcript copies/μl and TPR-PDGFRB fusion patient’s specimen at diagnosis. Additional amplifications include a no template control (NTC) and an unrelated control cDNA came from a pediatric B-ALL specimen that does not involve a TPR-PDGFRB fusion. (F) MRD of detected by qRT-PCR for TPR-PDGFRB fusion transcript. (G) MRD of detected by ddPCR for TPR-PDGFRB fusion transcript. Figure. S3 Clusters and transcriptomic feature of different cell types in Ph-like ALL. (A) tSNE visualization of 10,273 individual cells from the patient with Ph-like ALL (TPR-PDGFRB fusion positive) with matched diagnosis (n = 4,486) and relapse (n = 5,787) bone marrow samples. (B) Unsupervised t-SNE plot displaying 10,273 cells from one Ph-like ALL patient at diagnosis and relapse, color-coded by 17 clusters. (C) Heatmap of the top-five genes marking 17 clusters. (D) Violin plot of selected genes which are differently expressed in classical monocytes and non-classical monocytes. (E) tSNE projections of selected T ce [...]
Genes (18): CFL1, CHD3, DTX3L, GABPB1, HSDL2, KLF10, KMT2E, MBP, MTAP, NOP53, OAZ1, PDGFRB, S100A6, ST3GAL1, TCF25, TPR, YPEL5, ZBTB40

Column: 40164_2023_380_MOESM1_ESM.docx-1-RightGene
Genes (18): B2M, CIC, CTDP1, DHX34, GAB2, GTF2E1, KIAA1958, KLF11, LIMD2, MYRIP, NCOR2, PDGFRB, PTMA, TPR, TRRAP, TSC22D3, YWHAZ, ZFAND5
